Paper: PMC8082834
Source: Rummagene, which extracts columns of genes from supplementary tables. Genes are given as human symbols even where the study used another organism, and not in the table's order.

Column: 13059_2021_2352_MOESM10_ESM.xlsx-SHH-MB-Table_S9_Summary_of_similarity_between_human_SHH-MBs_and_SmoA1_MBs_Genes_related_to_Figure_3E
Caption: orthologs of genes near gain-of-5hmC regions of SHH-MBs (mouse orthologs = 461, total = **10**)  Additional file 10: Table S9. Summary of similarity between human MBs and SmoA1 MBs (Genes)
Genes (779): KIAA0232, RALGAPA2, OLIG3, INPP5A, ABTB3, KCNC1, MYRIP, VWA3B, ADAMTS20, EPB41L3, GRAMD1B, DTX1, ANXA2R, ADAMTS5, GPBP1L1, TYRO3, FAM171A1, CORO2A, DRP2, COL23A1, INKA2, XYLT1, SDHAF1, MTCL2, DUSP1, SYNGR1, TRAF1, EFNB2, GALC, CLEC18A, GSDME, HOXC4, CRNN, WSCD1, GABRD, EGLN3, LRATD1, CKB, GLI3, ANKRD13D, CPQ, APC2, BASP1, TEX29, SLC6A17, HES1, RELT, MATN3, SERGEF, FARP2, DST, COCH, GNG3, MTHFR, C15orf40, OLFM1, SLC38A1, PPP2R5C, DCC, ZNF395, RUNX3, APP, SHANK3, MLYCD, PRRT1, DEPP1, ZNF521, ASPNAT, ZDHHC22, MAT2B, TEAD1, PTCH1, PKDCC, MAP3K14, N4BP2L1, KLHL38, MAF, SLC41A2, CARD19, SERF2, KLHDC9, CDCP1, RUFY4, SGSM1, CACNA1E, UCKL1, RCBTB2, IFT54, ARHGEF2, CNNM2, CAPN9, OXCT2, NAV2, PEX14, SMARCD2, SSH3, RANBP17, NLGN3, IRX3, ARHGEF10L, RPS6KA4, SHISA3, PCGF3, GJA5, HECTD4, NSD1, CTBP1, CACNA1D, FAM25A, PSMA1, NCKAP5, HTATIP2, COLGALT2, MAP1B, CORO2B, CALM3, RAMP3, TMEM220, TCF4, DLGAP4, CLDN23, PPP6R2, MGA, COL24A1, RPP25L, MTDH, PTK2, ANXA2, FAM135B, FGFR1, SIRPA, PCDH7, LRRN2, ZNF514, PLCB4, FOXO3, DNAAF2, EDN3, RAPGEF1, CHRD, MAP6D1, SLC1A4, SSTR1, SEC16B, GRHL2, NARS2, VOPP1, ULK1, RARA, ABHD16B, HAND1, ARHGAP28, PLXNA2, VPS37D, BCAT1, S100A6, TRIM59, SELENOW, WSCD2, NRN1, TRIO, CDHR3, ALK, FAM89B, CAMSAP1, BCL9L, FABP6, EGFR, SETBP1, LAMA3, MTMR2, CTBP2, ATP5PO, SPRY2, NT5C2, NRXN2, USP2, MGLL, TP53BP2, WDR25, CRPPA, LRRC4, FOS, KHNYN, ERGIC1, PXN, LRRC3B, SEC14L1, DENND4A, ADGRL1, HOXD12, NCOA5, MTCL1, BNIP3, KLHL14, HNRNPH1, PTPRK, ATF7IP, IFNK, SMIM21, PPP2R5B, NRG1, CXXC5, CEND1, IRX5, FSTL4, ARFGAP2, EFS, OSR2, FOXF2, HEPHL1, FOXN3, RAC3, KCNQ2, HR, SH3GLB2, FZD7, IRF2BPL, SYT7, CDC20, DIXDC1, SHOX2, TMEM243, RBPJL, SSPN, SRRM4, KCNJ3, PALLD, CREBBP, PTK2B, DISP2, ZNRF2, CNTN2, SHH, ATP8A2, CDC42EP3, ATF3, DIP2B, PDE4B, SHROOM1, ABHD14A, CDH16, CYP27A1, CIC, MGST1, C2CD4A, SHF, CBLN1, SQSTM1, ALDH4A1, YBX1, FEZF2, EPHA6, POU4F2, TAFA5, FZD2, TTC7B, AIG1, MYT1, KHDRBS1, CSRNP3, ZFP36L2, CYB561D1, LMX1A, ATP2B2, ELK3, ANK1, CNGA3, RPL38, SH2D3C, KIF5C, EGLN2, ATP9B, SOWAHC, KLF14, BCOR, PHF14, CERS6, CTNND2, ABCG1, ATXN1, NCK2, TWIST2, HUS1, CNMD, NR4A1, PIP5K1C, NCS1, REEP2, TIMP3, CCDC3, ZBTB7A, PNMA2, ADCK2, ZNF704, VWA5B2, KLF6, RNF144A, FCGR2A, FAM194C, PCSK5, STX1B, HPCAL1, NXPH1, EHD1, GJA10, ENGASE, SV2B, ROBO3, ADHFE1, TMEM238L, CLVS1, LTBP1, PRKD1, LGALSL, EDN2, KRTAP12-1, RASGRF2, ADGRA3, GRIK2, GPD1, MINAR1, RNF208, CDH22, HOXA3, S100B, TSPEAR, EEF1A2, SBK1, MATR3, SYN3, PRRC2B, SOX2, TCF7L2, IL16, SHROOM2, CDYL, GRM3, AVPR1B, MMP24OS, APBB1, PHF3, POU3F1, KDR, TSPAN5, AMPD3, UNCX, SOWAHA, RNF112, KCNMA1, NFIB, PCDHGC4, MAPK4, NME3, CWC27, BACH1, MLLT1, EPHB1, CACNA1A, IFFO1, SEPTIN9, RUSC1, MAPRE1, ITPR2, KIT, GPR162, MTHFD1L, PIAS4, LRRC4B, GNG12, LDLRAD4, GATB, DPH6, C11orf68, GRM4, FRMD4B, PRRT2, COG7, FABP3, ZMIZ1, GDF6, FAM78A, CHD7, GNA11, ATP8B1, TMEM176B, PARD3, C14orf132, GDPD5, NT5DC3, CDK5R1, COX14, ORAI2, EMP1, PNMA1, GDF10, LVRN, SIAH2, CCNJL, CDK5RAP3, TBX5, CEP85L, BARHL2, DHCR24, PREX2, ARX, IFITM10, SMAD7, ZNF618, KLF4, CANT1, PHYHIP, COBL, KL, NEUROD2, DPYSL2, MEPCE, SLC9A1, BEND4, LOXL4, SATB2, SLC44A3, TMEM61, SORL1, SETD1B, NUP210, JMJD1C, GOLGA8B, JCAD, FAT2, SPTB, IER2, KCNS2, CRIP2, GOLPH3, LDLRAP1, FBXO41, TSPAN15, KCTD1, PDE4DIP, TRIM8, KLLN, GABRR3, PLPP6, SAMD14, TRIM33, SEZ6L, ZNF608, HPDL, MRC2, TSPAN9, EIF4E3, CYB5A, PACSIN2, OSBPL10, BMPR1B, IRF2BP2, DERL3, ZMYND8, UNC5A, RASSF10, CACHD1, ZNF280D, DLL4, LIMS1, RNLS, RAB7A, ADARB1, GPR75-ASB3, SNX25, NRP1, TRIM2, KCNG3, NCDN, RBM20, TLL1, NFIX, MICAL2, SALL1, CELF1, MAPRE3, RAP2A, GPR27, SEMA6C, ARHGEF3, RBFOX1, CLSTN1, FAM131A, BCL2L11, PBX1, TUB, FAM131C, ARHGEF7, SPOCK2, PBX3, KCNH2, C2CD5, RBFOX3, TSPOAP1, ZFYVE28, CCNY, NR1D1, GOLGA8A, CD47, RALGDS, JDP2, CSDC2, GRIN2C, FURIN, ERI1, APBA2, DBX1, ZNF536, GAS7, COLEC12, PMAIP1, BCAR1, CNPY1, NPDC1, SLC8A2, GPRIN3, ACTL7B, NAPA, ZCCHC14, CALM1, LAMA5, KIF1A, TPRN, PARD6A, RPS6KA1, SCRG1, MAL2, OTP, SPOCK1, RETREG1, ALPG, BLVRA, SDC2, ELOVL5, MTSS2, GCC1, ANAPC2, MINDY4, LHX1, LANCL2, OLFM4, CACNA2D3, NDRG4, CCDC83, CHST11, SUSD6, KCTD5, NPIPA1, SLC35F3, FAM171A2, PLXNB2, PPP1R9A, PHGDH, CUX2, ANO2, NHLRC3, CAV2, KBTBD12, SGPP2, CCDC33, MN1, INSM1, PYGM, KCNA3, GNB1, MYLK, GPRC5C, LY6E, CARS2, GALNT12, FGF14, PHF11, FAM50B, SCN1B, FGF5, THRA, RFX4, SLC37A1, GALNT18, FKBP9, MAP7, TMEM171, EFNA5, CIZ1, MAPK8IP1, OSMR, MYO1E, KLF12, ANKDD1B, OCA2, ADAMTS14, PPP1R9B, EPC1, STARD13, BMP7, STX16, NTRK3, SLC12A2, NPS, L1CAM, KLF13, SNN, EN2, MPDZ, TIAM1, SLIT2, RAB15, PPP1R21, C11orf87, PPFIA4, SASH1, ABTB1, FEZF1, GMPS, SSX2IP, MTNR1B, SEL1L3, TOR2A, ABCA5, HOXA7, REEP1, EPHA4, PAX6, OMA1, ZBTB18, CCNI, IKBKE, LYL1, LAMC2, NUFIP1, DCT, RHOU, LAMB4, SCRN1, NFIC, SKI, HADH, NREP, OPCML, PRMT2, SLC41A1, RAP1GAP2, ATXN7L1, MCF2L, MKNK2, TK2, RUNDC3A, ZNF621, ABCB9, NCAM1, CNTNAP5, ALDOC, CD34, GRK2, IFFO2, TBX15, TSHZ2, RREB1, BCL2L14, SGIP1, KCNJ12, NCALD, PDE4D, DMTN, PCDHGC5, ITGA8, RTN4R, STEAP1B, NRIP1, PTPRD, ESRRB, TMEM114, ARPP21, HEY1, CDS2, GOPC, LPO, UBE2V2, CDH15, SPAG6, NCOR2, ADAM12, PDK2, SMAD3, CDC42BPG, CAMK2B, DGKE, GPR150, PHF2, CHPF, SLC6A5, EYA2, TMEM109, MC5R, E2F8, JARID2, RELN, PANX2, CASR, NKX2-2, APEH, NRIP3, KCNK1, BCL2, MSRA, RHOF, SWAP70, WNK2, ZFHX3, SLC22A23, FAIM2, MEF2D, NEDD4L, ARVCF, KCNA4, GRIK3, TTYH3, TGIF1, PLEKHM1, DGAT2, PGAM2, ZNF532, AKT2, ATP5MC3, NEUROD1, TMEM132B, CHN2, DDX6, MAPRE2, RCAN1, CST7, RIN1, AHDC1, DAB2IP, SLC24A2, FGF1, ZXDC, PRAG1, HIPK1, IGSF9B, CNNM4, SRCIN1, ROR2, FOXD1, DRC11, L3MBTL4, CAMK1D, C1orf216, RASGEF1C, AMZ2, ZXDA, EEIG2, GSG1L, XKR6, TNFRSF1A, FBXL16, MACROH2A2, UBOX5, EMX2, SLC10A4, ABCC4, PIEZO2, LRPAP1, GPC5, PSD3, ZFYVE21, KANSL1, TIGD3, WIPF3, CLPB, SEZ6, MGST2, DNAH3, ARHGAP6
